Paper: PMC7162951
Source: Rummagene, which extracts columns of genes from supplementary tables. Genes are given as human symbols even where the study used another organism, and not in the table's order.

Column: 41598_2020_63451_MOESM3_ESM.xlsx-MPS_inDog-Unnamed_3
Caption: Supplementary Information 3
Genes (9): GALNS, GLB1, GNS, GUSB, HGSNAT, HYAL1, IDUA, NAGLU, SGSH

Column: 41598_2020_63451_MOESM3_ESM.xlsx-MPS_inDog-Unnamed_5
Caption: Supplementary Information 3
Genes (10): GALNS, GLB1, GNS, GUSB, HGSNAT, HYAL1, IDS, IDUA, NAGLU, SGSH

Column: 41598_2020_63451_MOESM2_ESM.xlsx-Homo_Ensembl_list-Unnamed_13
Caption: Supplementary Information 2
Genes (39): ABCB10, ADGRA2, CCDC80, CCM2, CFAP46, CNTRL, COPA, CTBP1, CYBA, DOC2B, EHMT1, EML2, EVL, FAM171A2, FGF5, GALNT14, GPRC5D, HTRA4, ID4, IDUA, LZTR1, MFSD12, MSI1, NECTIN4, OSBPL1A, OTP, PHLPP1, RIPK2, RPS6KA2, RRP8, SIGLECL1, SLC25A11, SLC41A3, TARS3, TNNI1, UNC13A, UPK1A, USH1G, YTHDF2

Column: 41598_2020_63451_MOESM2_ESM.xlsx-Homo_NCBI_list-Unnamed_13
Caption: Supplementary Information 2
Genes (27): ADGRA2, BAIAP3, BBS2, CCDC80, COPA, DNAJB2, DOC2B, FAM171A2, GRIN3B, HTRA4, IDUA, LMTK3, LZTR1, MLLT1, OTP, PHLPP1, PNLDC1, POLQ, POM121L2, PWWP2A, QKI, RHOBTB3, RPS6KA2, SACK1F, SRM, TOR3A, UNC13A

Column: 41598_2020_63451_MOESM2_ESM.xlsx-Homo_refined_NCBI_list-Unnamed_13
Caption: Supplementary Information 2
Genes (16): BBS2, CCDC80, COPA, DNAJB2, FAM171A2, IDUA, LMTK3, LZTR1, MLLT1, PHLPP1, PNLDC1, PWWP2A, RHOBTB3, RPS6KA2, SRM, TOR3A

Column: 41598_2020_63451_MOESM2_ESM.xlsx-Het_Ensembl_list-Unnamed_13
Caption: Supplementary Information 2
Genes (18): ACER2, AGO4, AHNAK, BLTP1, CCM2, CHCHD10, CNNM3, DEPDC1B, DMXL2, HEG1, NCOA1, PNPLA4, PSD4, RAB38, RIPK2, SCARF2, SH3YL1, SRPK1

Column: 41598_2020_63451_MOESM2_ESM.xlsx-Het_NCBI_list-Unnamed_13
Caption: Supplementary Information 2
Genes (9): BLTP1, CHCHD10, CNNM3, DMXL2, GLDN, HEG1, HS3ST4, MDK, SH3YL1

Column: 41598_2020_63451_MOESM2_ESM.xlsx-Het_refined_NCBI_list-Unnamed_13
Caption: Supplementary Information 2
Genes (7): BLTP1, CHCHD10, CNNM3, DMXL2, HEG1, HS3ST4, SH3YL1
